Paper: PMC5778852
Gene lists read by software from the paper's tables and supplementary files (Rummagene). Names were converted to human gene symbols, whatever the organism studied; row order is not kept.

Column: ol-15-03-2871.nxml--Gene
Caption: University of Auckland, Auckland, New Zealand. The sequences of primers selected are summarized in **Table I**  Primers used for reverse transcription quantitative polymerase chain reaction analysisERCC1XPAXPBXPCXPDXPFXPGRAD23BTFB5TFIIHRPA1MSH2MSH3MSH6MLH1PMS1GAPDH
Genes (16): ERCC1, ERCC2, ERCC3, ERCC4, ERCC5, GAPDH, GTF2H5, MLH1, MSH2, MSH3, MSH6, PMS1, RAD23B, RPA1, XPA, XPC
